Paper: PMC2213151
Gene lists read by software from the paper's tables and supplementary files (Rummagene). Names were converted to human gene symbols, whatever the organism studied; row order is not kept.

Column: 20042028.nxml--Unnamed_0
Caption: samples, CD8+ TIL were either CCR7−CD45RA−CD62L− (effector memory phenotype) or CCR7−CD45RA+CD62L− (terminally differentiated CTL) (**Table I**)  Phenotypic analysis of CD8+ T cells infiltrating human PCaT cell markersCD5CD7CD11aCD25CD26CD27CD28CD31CD45RACD62LCD69CD137NK receptorsp50.3p58.1p58.2NKATNKB1NKG2ANKG2CNKG2DNKRP1ANKp30NKp44NKp46CD94Chemokine receptorsCCR4CCR5CCR6CCR7CXCR1CXCR2CXCR3CXCR4Functional markerPerforin
Genes (26): CCR4, CCR5, CCR6, CCR7, CD27, CD28, CD5, CD69, CD7, CXCR1, CXCR2, CXCR3, CXCR4, DPP4, KIR2DL1, KIR2DL2, KIR3DL1, KLRB1, KLRC1, KLRC2, KLRD1, KLRK1, NCR3, PECAM1, SELL, TNFRSF9
